Source: Rummagene, which extracts columns of genes from supplementary tables. Genes are given as human symbols even where the study used another organism, and not in the table's order.

Genes (29): ADA, AGPAT3, APP, ATP5PO, BTG3, CSTB, FCER2, FCRL2, GABPA, GART, GATD3, HLA-DOA, HLA-DOB, HLCS, ITGAL, ITGAV, ITGB1, ITGB2, MAP2K1, MAPK14, MCM3AP, PDGFD, PDGFRB, PDXK, PFKL, POFUT2, SOD1, UBE2G2, VAV2
Column: pone.0049130.s005.doc-0-Gene_Symbol
Caption: gene was calculated and was very consistent with fold change obtained from the array (**Table S3**)  Comparison between microarray data and QPCR. (DOC)  Click here for additional data file

Genes (10): GABPA, GFI1, GRHL1, HSF4, IKZF4, KLF13, MAF, PAX5, RUNX1, SPIB
Column: pone.0049130.s008.doc-0-Transcript_factor
Caption: only CD79A, BLNK, FCER2 and SPIB were expressed with significant alteration in DS children (**Table S6**)  Expression pattern of known targets of the transcription factors. (DOC)  Click here for additional data file

Genes (37): ALOX12, ANPEP, BAX, BCL2, BLNK, BTK, CASP9, CCL5, CCN2, CCND2, CCR1, CD19, CD79A, CDKN1A, CDKN2B, CYP11A1, DLG4, EBF1, FCER2, GRAP2, HIF1A, ID2, IL10, IL4, ITGB7, LAT2, MTERF1, MTIF2, MYL9, P2RY10, POLRMT, PRKACB, PRKCQ, SERPINB13, SPI1, SPIB, SSBP1
Column: pone.0049130.s008.doc-0-target

Genes (20): AFF3, CD22, CLEC17A, CST7, HLA-DOA, HLA-DOB, ITGB2, NAV1, NPDC1, OSBPL10, P2RX5, PAX5, PDXK, PLXNA4, PTTG1IP, RALGPS2, RUBCNL, SLC9A7, TLR10, TRPM2
Column: pone.0049130.pdf-0-bGene_symbol

Genes (10): E2F5, GABPA, GRHL1, HSF4, IKZF4, KLF13, MAF, PAX5, RUNX1, SPIB
Column: pone.0049130.pdf-1-Gene

Genes (19): ACKR2, BBS9, C12orf57, C2, C3, C4A, C5, C6, C7, C9, CENPX, DIO2, DIO3, MAB21L3, PLAC8, SUPT20H, TBL1XR1, UBA7, USE1
Column: pone.0049130.s006.doc-0-Sample_ID
Caption: 0.27 and p = 0.20 for C and N group, respectively, Student's t test (**Table S4**)  Characteristics of samples. (DOC)  Click here for additional data file

Paper: PMC3498323
